Source: Rummagene, which extracts columns of genes from supplementary tables. Genes are given as human symbols even where the study used another organism, and not in the table's order.

Genes (15): AR AURKA EGFR ESR1 HIF1A HSP90AA1 JUN KEAP1 MTOR NFE2L2 PIK3CA PRKCA PTGS2 STAT3 TLR4
Column: 13020_2025_Article_1292.nxml-Table_2-Gene_name

Paper: PMC12781615
